Paper: PMC12081422
Gene lists read by software from the paper's tables and supplementary files (Rummagene). Names were converted to human gene symbols, whatever the organism studied; row order is not kept.

Column: fmolb-12-1583446.nxml-TABLE_1-Epigenetic_modifications
Genes (10): BRD4 DNMT1 DNMT3A EP300 FTO HDAC8 KDM5B METTL3 PRMT5 WTAP
